Paper: PMC11746911
Gene lists read by software from the paper's tables and supplementary files (Rummagene). Names were converted to human gene symbols, whatever the organism studied; row order is not kept.

Column: fnmol-17-1512455.nxml-Table_2-Genetic_locus
Genes (6): SMARCC1 L1CAM CCDC88C FOXJ1 AP1S2 MPDZ
